Paper: PMC12595361
Source: Rummagene, which extracts columns of genes from supplementary tables. Genes are given as human symbols even where the study used another organism, and not in the table's order.

Column: main.nxml-Table_1-Target_Gene
Genes (7): ALPL MMP9 RUNX2 HPRT1 MSX1 COL1A1 PAX9
